Paper: PMC6579553
Gene lists read by software from the paper's tables and supplementary files (Rummagene). Names were converted to human gene symbols, whatever the organism studied; row order is not kept.

Column: annrheumdis-2018-214786supp012.docx-0-Supplementary_Table_S3_overlapping_of_miRDB_TargetScan_and_RNA-seq
Genes (47): AK3, AMOTL2, AP4E1, ASPN, BNIP3, C1GALT1, C2orf72, C4A, CACNA1C, CACNB4, CADM1, CDK18, CELF2, CNN3, DEPDC1B, EBF1, EPHA3, ERG, FHL1, FOXF2, HDAC7, JAZF1, LRCH2, MAB21L2, MAGI3, MITF, NHLRC3, NRN1, PAIP2, PAX5, PRDM16, RAB23, RAB8B, RAD51, RDH10, RGS2, RHPN2, SHC4, SLC26A4, SLC38A4, SLC44A2, SLC6A9, STK17B, SYNE2, TBC1D4, THBS2, ZEB1

Column: annrheumdis-2018-214786supp012.docx-0-Supplementary_Table_S3_overlapping_of_miRDB_TargetScan_and_RNA-seq_1
Genes (46): AK3, AMOTL2, AP4E1, ASPN, BNIP3, C1GALT1, C2orf72, CACNA1C, CACNB4, CADM1, CDK18, CELF2, CNN3, DEPDC1B, EBF1, EPHA3, ERG, FHL1, FOXF2, HDAC7, JAZF1, LRCH2, MAB21L2, MAGI3, MITF, NHLRC3, NRN1, PAIP2, PAX5, PRDM16, RAB23, RAB8B, RAD51, RDH10, RGS2, RHPN2, SHC4, SLC26A4, SLC38A4, SLC44A2, SLC6A9, STK17B, SYNE2, TBC1D4, THBS2, ZEB1
